Paper: PMC7274155
Gene lists read by software from the paper's tables and supplementary files (Rummagene). Names were converted to human gene symbols, whatever the organism studied; row order is not kept.

Column: Table_1.xlsx-DogSite-protein
Caption: dCTPase (Llona-Minguez et al., 2016), dUTPase and ITPase besides the herein reported NUDIX proteins (**Supplementary Material**)  Click here for additional data file
Genes (18): DCP2, NUDT1, NUDT10, NUDT12, NUDT14, NUDT15, NUDT16, NUDT17, NUDT18, NUDT2, NUDT21, NUDT22, NUDT3, NUDT4, NUDT5, NUDT6, NUDT7, NUDT9

Column: Table_1.xlsx-FTMap-Protein; Table_1.xlsx-CryptoSite-Protein
Caption: dCTPase (Llona-Minguez et al., 2016), dUTPase and ITPase besides the herein reported NUDIX proteins (**Supplementary Material**)  Click here for additional data file
Genes (19): DCP2, NUDT1, NUDT10, NUDT12, NUDT14, NUDT15, NUDT16, NUDT17, NUDT18, NUDT2, NUDT21, NUDT22, NUDT3, NUDT4, NUDT5, NUDT6, NUDT7, NUDT9, PTPN1

Column: Table_1.xlsx-Percentage_identity-Percentage_identity_matrix_created_by_Clustal_Omega
Caption: dCTPase (Llona-Minguez et al., 2016), dUTPase and ITPase besides the herein reported NUDIX proteins (**Supplementary Material**)  Click here for additional data file
Genes (23): DCP2, NUDT1, NUDT10, NUDT11, NUDT12, NUDT13, NUDT14, NUDT15, NUDT16, NUDT17, NUDT18, NUDT19, NUDT2, NUDT21, NUDT22, NUDT3, NUDT4, NUDT5, NUDT6, NUDT7, NUDT8, NUDT9, PTPN1

Column: Table_1.xlsx-Fragment_screening_hit_rates-Target
Caption: dCTPase (Llona-Minguez et al., 2016), dUTPase and ITPase besides the herein reported NUDIX proteins (**Supplementary Material**)  Click here for additional data file
Genes (8): NUDT1, NUDT15, NUDT2, NUDT21, NUDT22, NUDT4, NUDT5, NUDT7

Column: Table_1.xlsx-Screens_using_malachite_green-Target
Caption: dCTPase (Llona-Minguez et al., 2016), dUTPase and ITPase besides the herein reported NUDIX proteins (**Supplementary Material**)  Click here for additional data file
Genes (7): DUT, ITPA, NUDT1, NUDT15, NUDT16, NUDT2, NUDT5

Column: fchem-08-00443.nxml--Protein
Caption: For a list of applied screening techniques, library sets and hit rates, please see **Table 2**  Summary of NUDIX protein family members in screens against fragment and in biochemical malachite green assaysNUDT7NUDT4NUDT5NUDT21NUDT22NUDT1NUDT2NUDT15NUDT16
Genes (9): NUDT1, NUDT15, NUDT16, NUDT2, NUDT21, NUDT22, NUDT4, NUDT5, NUDT7
